Paper: PMC6915109 (part 1 of 2)
Gene lists read by software from the paper's tables and supplementary files (Rummagene). Names were converted to human gene symbols, whatever the organism studied; row order is not kept.

Column: Table_9.xls-Sheet_1-Supplemental_Table_9_35_DEGs_were_involved_the_focal_adhesion_pathway
Caption: of the most overlapped molecules (DEGs; proteins) was the focal adhesion pathway (Figure 12, **Supplemental Table 9**)  Click here for additional data file
Genes (32): COL4A3, THBS4, TLN1, ITGA4, PAK3, LAMA2, PAK1, RAP1B, AKT1, LAMA1, TNXB, GSK3B, AKT3, XIAP, PXN, COL4A4, THBS2, MAPK9, COL4A6, MAP2K1, ITGA6, PPP1CB, MAPK10, SRC, PRKCG, PIP5K1C, TNN, TLN2, ITGA2B, ITGA2, ITGB1, PDPK1

Column: Table_6.xls-Sheet_1-Supplemental_Table_6_1088_overlapped_molecules_DEGs_proteins_between_3598_DEGs_and_6076_proteins_in_NFPAs
Caption: 18 genes that were inconsistent in two sets (non-invasive vs. invasive) of DEG data (**Supplemental Table 6**)  Click here for additional data file
Genes (1085): SH2B1, IKBIP, PTGR3, VPS37B, IDH1, GLUL, NLGN2, M6PR, C6orf89, PEX19, NANS, AKAP12, RTN4, CADM3, BTK, POU1F1, KIAA0513, LPIN2, NCF4, WWP2, SMPD3, SNX7, PHF6, BCAM, CNRIP1, PLEC, OCRL, PTOV1, DYNLRB2, KRT17, B3GLCT, IGF2BP2, NEFM, SYT12, KIF16B, FADS2, TPI1, MSN, ACSL6, KRT85, RAB6B, CD274, MRPL46, ABCA7, MTFP1, OXR1, POLR1D, GSK3B, ERLIN1, SLC44A4, MPP7, ATP5F1A, PRKG2, RUVBL1, CIRBP, NSMCE3, ESRP1, NAP1L1, PACSIN1, GNG7, GSN, GFOD1, KYAT1, FCN2, LUZP1, THOC2, GALNT5, CYP51A1, GAL3ST3, PLCD3, FXR1, FIG4, PRDX3, GPD1, ANO6, SLC12A5, PSD3, TMT1A, GOLM1, C1GALT1C1, ERN1, POTEE, RPL31, PPP1CB, CD99, LGALS8, ME2, TRIOBP, GLS2, MTHFD1L, FGR, ARCN1, DBNL, VPS53, HNRNPA1, RGS19, GPT2, RPSA, PEG3, H6PD, TERF2, PLEKHA7, REXO2, AP1AR, RALYL, AP3M1, SMAD2, CNTN1, GSTZ1, ZMYM3, ATP11B, CYB5A, TTN, SLCO2A1, RPS6KA5, USP24, ROGDI, LSS, PLEKHA5, QSOX2, SH3GLB2, COG8, PDXP, C1QTNF4, GH1, CYBRD1, RAB11FIP5, PPP1R3F, COTL1, NAPA, PSMD9, TLE5, RAB11FIP1, TESC, GSTCD, ATP8A1, NPLOC4, NRP1, AIF1L, RAB4B, PAK3, IQGAP2, CALB1, TTR, NAXD, NSDHL, STS, GALNT7, TOR1AIP2, ACO2, FAM3C, GPRC5B, PAPLN, PGK1, WDR82, TMEM97, NDUFS2, SHMT1, ARFRP1, MAGED2, SIN3A, FMNL1, MAGT1, DSG2, SRPRB, LIMA1, ABTB3, MIOS, CDA, UNG, SLC27A2, TSLIG3A, BAIAP3, MCU, DNAJC12, HCCS, APOL2, SMPD4, TF, RPS4Y1, ITGB1, EIF1AY, EPHX1, MCC, LYSMD2, PPP6R2, CDS1, ANGPT1, SCAI, APOBEC3G, KRT8, PCSK1N, DOCK11, MRPL38, TEKT2, PFKM, P4HB, TBL3, GPAA1, RPL24, UBXN4, ASPH, IPO13, EHD3, CLCN5, NDRG1, AGMAT, TNN, TPM4, ALDH1A2, P3H1, GAMT, MALT1, STX2, S100A12, TES, TCN2, SSBP4, CBX8, OGDH, BTN2A1, CNTN4, RAB8B, MAPRE3, SEC14L4, GPM6B, OSGEPL1, PCOLCE2, SLC27A4, CLDN9, TRIM47, MX1, RBM23, TOR3A, PSD, PCYT1B, JUP, SMG8, GNAS, APOC2, PALLD, MCM2, APH1A, ARHGAP32, GRAMD1A, GALNT11, GALK2, BHMT, ITIH2, TPPP3, RABGGTA, DOCK5, ACACA, LSAMP, DYNC1I1, B4GALNT1, LTBP4, TCF4, PLCXD3, GAL, CCNT2, SSR3, COQ9, OGDHL, PDLIM5, MOSPD2, MPP2, HPS1, UBA7, HLA-A, TMEM106B, MAN2A2, CYC1, S100A9, POGLUT3, GALNT12, ALDH1L2, PLEKHM3, ELAC2, CSRP1, SCAMP3, CYP11A1, ADAM28, DHPS, SSBP2, ATP2B2, CD47, TNXB, GAL3ST1, ENPP1, CTSS, MOB1B, SMARCD3, MIA, IGSF8, SENP3, AMDHD1, RCL1, AVL9, PPM1A, WDR47, SYNGR2, LRG1, ACBD5, TMEM177, MED27, MAT2A, ELAVL4, ARHGAP24, PXN, LMAN1, PVR, SMARCD2, DHRS11, GOLM2, FARP2, CNN3, HIP1, SNX17, SHCBP1, PIGS, ITGA2, ITGA3, PGS1, IL13RA2, SCIN, HTATIP2, LGALS3BP, DMXL2, HTATSF1, ATP2A2, CLMN, CA3, PGBD5, OCIAD2, LY6H, LGMN, RAB38, TMEM231, FBN2, KAT7, PARP14, CEMIP2, SIX6, DLG1, NPNT, UFM1, RRBP1, MED14, CHD1L, CTSD, LPCAT3, AKT1, MAN2A1, MRPL28, NCOA7, NRXN1, CENPA, GCC2, JAKMIP2, GRHL2, SAA1, THBS2, ITPR3, PSMD10, FABP7, BSCL2, IMPDH1, CCDC69, BCR, ZNF462, G6PD, RBM45, PCBP3, COX7B, ADAM15, NCDN, PRKCD, MYO1F, TCP1, CANT1, EPB41L5, DCLK1, SLC2A1, LMBRD2, APBA1, COQ6, RPL9, STX3, ATP11A, PTPRJ, VMA12, HSPA13, SET, LAMA1, ITGA4, SAT2, SLC25A21, PFKFB2, CPNE8, GATM, PPME1, PGM5, PF4, COXFA4L2, SYN1, CA4, KDM1A, UBE3B, PDE5A, ENO3, APOA1, ADSS1, OGFR, MPP1, GNB3, LRCH1, SLC25A1, MYH14, APOL1, EXOC3L2, BHLHE41, NEDD4L, SRC, FOS, FGD4, NME2, GLCE, ALDH2, NUDT4, SAE1, MIB1, FSTL4, SLC24A2, PNPLA6, RABGAP1L, DDX3X, SLC4A2, FECH, SDHB, GSTP1, PTPRK, YEATS4, OBSL1, UCKL1, TSC22D3, CNOT12, SYNGR1, PHGDH, SLC10A4, RRAGD, MYH7, HSPA12A, HADH, ADH1C, ATPSCKMT, SMYD2, NDRG2, DISP2, TUBA4A, FAM120C, PRKAB2, FCN3, SPATA18, ARHGEF2, TGOLN2, COL11A1, NIT2, ARMCX1, CBFB, EPS15L1, IDS, GRIA4, CDK18, MAPK9, SYK, BTN3A3, HPX, MAN1A2, TRIM9, CDIPT, WNK2, NDNF, CLPB, ALB, TMC4, UTP14A, DDAH2, GUSB, TXLNA, AKAP1, LRPAP1, LGI1, EIF4H, CAMK2G, B3GNT9, RNPC3, ATP2B3, KIF5C, MNDA, CTBP2, CAB39L, BASP1, PSME3, CKMT1A, AGT, CASK, CYP2U1, INTS11, PALS1, AKAP13, BUB3, PLIN5, ITGB3, UBASH3B, CGN, DCK, GALE, CRYM, SLC29A1, MANEA, SH3BGRL2, HPCAL4, BCLAF1, POR, ARF3, CRABP1, USP19, INSM1, S100A8, PACS1, SIRT2, ALDOA, LRRC41, SSC5D, CNPY2, CYRIA, GFAP, NECTIN3, FKBP5, RAB34, MED12, GDA, PHLDB1, PRKAR2B, ITGA2B, MYO5C, TUBGCP6, SPATA13, ARAF, GAPDH, METTL13, SELPLG, TMEM163, SORBS2, SNAP23, METAP1, NAT10, PRUNE2, SLC12A2, CPLX2, GNL3, PRKCG, ICMT, PGD, EGFL6, AP3S1, EPS8L1, DEPTOR, RBP4, OGN, XIAP, TTC28, NPTX2, ITPK1, TPM1, PHYHIP, FOXK1, OAS3, SLC25A11, ENAH, LPCAT4, CMIP, GNG5, USP13, MOAP1, NDUFAF2, CUL3, GTPBP6, ARMC10, KCNH2, TMED4, GYG2, ALCAM, VAT1, ARHGAP18, GOPC, ITPR1, RELL1, ATCAY, TMEM223, LIN7A, THBS4, MGLL, NDUFA10, TUBB4B, BST1, SPOCK1, PEG10, MANEAL, TUBB6, YPEL2, SNAP25, H2BC11, TSC2, PGM3, STX1A, ARVCF, WIPI1, MTAP, CLU, SPON1, MSI2, PPP5C, ERO1B, TAF6L, CAMK4, TRAF3, OXA1L, DLGAP4, RAP1B, COL2A1, ACTR1B, PEA15, FBLL1, MAB21L1, PDLIM4, LOXL4, ASS1, TMEM63B, COL4A4, LDHB, GALNT10, PIP4K2C, MPST, ARSD, FBXO2, NSF, LYPLA2, CRACD, RNF123, AP1B1, MACROD2, ARFGAP2, SCFD2, TRNT1, AKT3, CLYBL, TIMP1, PDE2A, PTPN9, PTPRN, PSAP, STXBP5, COG6, BSPRY, WBP2, RPS7, ACOT11, DNAJC19, TMEM109, DDX5, SPTBN2, GALNT3, NHERF2, PRKG1, MAOB, CYTH2, DDX6, AP3B1, FAM8A1, KIF1A, MT3, DOCK7, SLC32A1, CHGB, SLC22A17, CPNE6, SUPT3H, MYO5B, LDLRAP1, ARHGDIG, TBCD, SCD5, RABL3, SMARCA2, WDR19, ITPR2, PYCR1, TMX4, LRRFIP1, STOML2, ZNF483, SLC38A10, SPTB, SAA4, SLC7A14, RPL22, MIA2, FABP3, PNMA2, UBL7, ROR1, GNB2, ERG28, FCGR2A, SDC4, PAK1, SCD, ATP1A2, HSPA2, SPARCL1, MAPK8IP1, CYP7B1, LZTFL1, MAPK11, GPATCH8, RHOBTB3, LRRC8D, BAG1, ITIH5, GNB5, CHMP2B, ATP5F1B, IMMP2L, GFER, ATP2C1, COL22A1, SSBP3, HSPA8, SLC8A1, COL14A1, FSHB, SLC30A1, RPS21, C5AR1, ASAP2, TRIM3, KIAA2013, SHROOM3, BIN2, REEP3, RAB30, TGFBR3, USP35, KALRN, AGR3, EPB41L2, ACTR3B, EPHA10, UACA, SLC39A14, RPL12, TM7SF2, MTCH1, SARDH, RFLNB, FAM114A1, SPAG7, CLASP2, LRPPRC, GPC4, PPM1F, SELENOK, SYT5, TMEM135, CLDN3, ADAM22, VWA5A, RAB27B, EMP2, NEFL, GM2A, SLC16A2, CBR1, MYO7A, STK39, TENT5C, MSR1, UNC119, SLC26A2, FAM107B, CTBS, RAD23A, PDE4DIP, ETNK2, ALOX12, DCAF7, ERO1A, DMD, TMCC2, FSTL5, MANF, TMTC3, SRRM2, COL4A6, CRABP2, VPS52, STEAP3, URB2, ADCY5, SNX12, UQCR10, CALM1, HIF1AN, TUBA8, MAPRE2, ANO10, CSNK1E, AKR1C1, AIFM2, TECR, ADPRHL1, SRCIN1, RFC3, DHX35, TST, F5, PFKP, CRIP2, TANC1, UBE2N, ALAD, SESN3, EPS8, RPN1, PTPN13, TCEA1, NMNAT3, IL6ST, FRAS1, MYO5A, MEGF8, TBC1D10A, UBA1, PDIA5, TIMP4, SLC2A13, ITM2C, STXBP5L, SPTLC2, MCAM, TUBB1, SUGT1, NDUFA1, PPFIBP1, NPDC1, GNA12, NDN, SPAG9, RCCD1, PLEK, COL4A3, CD36, SCG3, MAP4, TP53I3, PPBP, CYP27A1, CADM2, HSD11B1, NAV1, RALB, CACNA2D4, MAD2L1, EZR, SNCB, DOK3, DNAJC3, RAB5B, ITGA6, VAT1L, BTD, PPP2R5A, NAB2, OSBPL6, MAST2, PDIA4, ANK1, RADX, TLN1, HIBADH, ASAP1, ADD2, CDR2L, MAPK10, PSAT1, SPCS3, MAP2K1, NACAD, S100P, ANXA2, SLC8A2, ARG2, SETDB1, CHD3, PIP5K1C, TRIR, GSTM2, FAH, KIF13B, SLC25A4, FLOT2, DCAF10, ACOX3, TRIO, NECAB1, EXOC7, ACOT1, SIAE, DBF4B, ADGRL1, ADD3, DNPEP, PDPK1, POLR2E, UBR4, FAM167A, PSEN2, KRT18, CHLSN, COX4I1, RAB27A, ENO2, AKR1B1, CDK14, HPCAL1, NT5DC3, ABCA2, TLN2, HSD17B12, UGGT2, LRRC7, COCH, GBA2, PROZ, PHYH, PCBP2, SETD1A, SCAP, KBTBD11, PAFAH1B3, NUP155, RAB1B, HM13, PRUNE1, RPL10, ELOVL5, SEC22A, ACSS1, CALD1, PLD3, PITHD1, ANKRD24, KIF1B, MICAL3, CARMIL1, CKMT2, CIAPIN1, GCLC, RPL7, ARHGEF11, ECHS1, ACADM, CHST5, SBF1, SEC11C, AGR2, GRHPR, MECP2, ERAP2, TOM1L1, LPP, GLDC, PCK2, PLXNA3, PDLIM1, SLC12A7, ARHGAP1, SYT7, POMC, GRK6, USP5, MAOA, SEMA7A, FNDC3B, KCNA4, FAAH, STARD10, COL18A1, TMEM123, LAMA2, LAMP2, UNC80, TMEM33, CADPS2, HP, PRL, ANAPC1, ACSL1, SLC25A25, DPP6, SLC46A1, CHID1, CAMKV, ELAPOR1, ELOA, TMEM115, BCAT1, URM1, EPB41L1, TREML1, BCKDK, FTCD, HIP1R, PCK1, SORT1, ACSL4, DIRAS1, MPO, SRSF7, CERS6, OTUB1, STBD1, ECM1, PCCB, CCP110, ARL6IP1, PHKA1, MAPK12, CHGA, NAIP, STIM1, HSPA1A, ELOC, MAN2B2, APIP, MED23, MRPL10, SLC1A2, PI16, SVOP, IGFBP5, REEP1, GPR180, BPNT1, SERPINF1, CDH20, TBC1D2B, PRMT1, FERMT3, ATP1B1, CISD2, LTA4H, DDX3Y, TMEM128, DNAJB4, CSRP2, ALDOB, MLEC, TPMT, NEB, RFC2, NR3C1, GET3, GNPDA1, COG2, PITPNM2, SUPT6H, ARHGEF12, DDX41, DECR1, NGEF, DHRS3, LDHA

Column: Table_10.xls-Sheet_1-Supplemental_Table_10_23_DEGs_were_involved_in_the_cGMP-PKG_pathway
Caption: (32). This study found 23 molecules (DEGs; proteins) distributed in cGMP/PKG pathway (Figure 13, **Supplemental Table 10**)  Click here for additional data file
Genes (23): PRKG2, ATP2B3, PPP1CB, AKT3, SLC25A4, ITPR2, ATP1B1, SLC8A2, ADCY5, MAP2K1, CALM1, MYH7, PRKG1, PDE5A, ATP1A2, ATP2A2, ATP2B2, GNA12, SLC8A1, AKT1, ITPR3, PDE2A, ITPR1

Column: Table_12.xls-工作表1-Unnamed_1
Caption: total of 2175 proteins identified from human anterior pituitary gland with SDS-PAGE-LC-MS/MS and LC-LC-MS/MS (**Supplemental Table 12**)  Click here for additional data file
Genes (2158): INA, PGD, SSB, LOC102724594, SKP1, TMEM205, GPI, ANK1, STX1B, MAP1A, H1-4, NUP58, TCP11L1, YES1, SGSM1, RHOA, MACROD1, CPQ, HNRNPH3, LARS2, SUOX, ATP2A2, SQSTM1, CORO1A, PSMA2, HNRNPH2, C8B, PFDN4, ADGRG1, PTPRN2, ERC1, HSPH1, AHNAK, PPM1L, DLD, SRSF1, P4HA1, HSPE1, RPLP1, FUCA1, VASN, GGH, ATP6V1G1, KHDRBS1, TRPV2, L1CAM, IGLL1, CAPG, RAP1GDS1, UNC45A, ENPP6, MBLAC2, NDUFA10, FBXO2, CADM3, MYADM, NID1, FAM162A, SLC3A2, SMC3, DNAJB1, SIRPA, RACK1, MVP, EIF3D, PREP, CNPY4, TDRKH, ALDH4A1, ERH, TPT1, RTN1, THBS1, ANXA5, ANP32A, NPTX2, SRC, ABHD17A, PDXP, CAPN5, B2M, PICK1, CAPZA1, PMVK, DPYSL4, PHB1, G3BP1, CRYZ, HNRNPR, TACO1, TUBB8, PSMB6, IPO5, CSE1L, SCRN2, ASS1, OSBP, SORD, BLVRA, FSHB, LRRC47, RPS7, RABL2B, RAB2A, POGLUT3, ATP1B1, ZNF148, TOLLIP, CTSZ, ZSCAN18, MRE11, OSCP1, ATP5MF-PTCD1, MYH14, DNAJC5, YWHAE, PHPT1, LGALS1, AASDHPPT, MRPL46, HDLBP, PRPSAP1, COL2A1, PCSK2, ISOC1, DNPH1, ADRM1, PDXK, CLIC6, RPS5, COPG1, ATPAF2, JCHAIN, S100A4, MT-CO2, KIF2A, YBX1, RYR2, ABCA12, RAD23A, PPFIA1, TUBB4B, USP11, C9, RAB8A, PCBP2, GRB2, USP5, PCBP1, OCRL, MAT2A, PURA, PRH1, SERPING1, GAPDH, SUSD2, CTNND1, EFNA5, VTA1, NEDD8-MDP1, PDHB, TMOD1, SKIC2, CACNA2D2, PLXNA1, VPS26B, CD200, CMBL, GNAI1, DNAJC11, LAMA4, CUL5, GTF2I, MMAA, LAMTOR3, PSMC5, APOA2, CORO1B, VTN, ELAVL2, CPSF2, NAPB, LOC102724023, PEBP1, GUK1, NDEL1, ASPH, ACOT9, TOR1AIP1, RDX, COL6A1, COL15A1, PCDH1, PTGES2, CRAT, DDX1, CACNA2D1, CORO1C, ADD3, ARHGDIB, SLC25A1, ISYNA1, CCT5, ABRACL, FAM114A1, HPCA, CAPZB, USP14, EFTUD2, RAN, NDUFB10, LONP1, CHDH, MCM6, SERBP1, CAVIN4, ETHE1, IFIT3, FKBP2, RTN3, MGLL, ISOC2, HYI, AQP1, NIPSNAP1, C1QC, ABCB6, PLCD1, RPS2, U2AF2, PAM, PSMA1, VPS45, PGLYRP2, CALCOCO1, BCKDK, DKK3, TIMP1, AHCY, HNRNPA3, NSF, CSTB, WDR37, SLC2A14, DCN, MRPS18B, KANK2, HNRNPD, ATP1A3, MYH9, EEA1, RAB1B, NTMT1, ATL3, IFT74, CSNK2B, ACAA1, BCAT1, XRCC5, STXBP1, KRT9, KRT10, F2, RASSF6, ENO2, HNRNPAB, CNTNAP2, RHD, LASP1, UFL1, CDK5RAP3, PDPR, RTCB, UFM1, NPDC1, CRKL, CPNE7, DST, ATP5MK, FKBP3, HBD, TMSB10, HNRNPL, EPB41L3, CAT, UPF1, WDR11, TM9SF4, ENPP7, DNAJB6, SLITRK1, ANKFY1, ACAA2, PIGR, PAPLN, PSMB8, DYNC1I1, SEPTIN8, DPM1, HSP90AA1, PSMD5, USO1, SYT1, UROD, ANP32B, CUTA, RPA1, SCAMP5, NUDT9, FBXO21, ECH1, CSDE1, MMUT, PRELP, UTRN, WASL, CD276, KRT18, SEPTIN7, KHSRP, FUBP3, TRAPPC6B, C1QBP, HNRNPUL2, PPP1R12C, TMED7-TICAM2, ECI1, SCAMP3, CROCC, UBXN6, C4A, PSMB1, FGA, PEX19, OGN, ETFA, PLVAP, PSMB4, SYN3, LSAMP, RNH1, HK1, RAB35, TRA2B, CDC42, ANXA3, CDK5, RAB5C, PYCARD, EXOC6B, PRTN3, MTX2, LIN7C, ACLY, MTCH2, SEC31A, PRKACA, SLC25A11, NAXE, RPP30, THBS4, SNX4, ACADS, ATP6V1B2, CTNNA2, GAMT, SUGT1, TRIM28, RETREG3, ARVCF, TMEM109, MAPK4, NT5DC3, EPHX1, DCTN1, DNAJA2, TKT, CYRIB, CCT8, HSD17B10, LDHA, TTC9, CKB, HSPA12A, HUWE1, LONRF2, ATP6V1D, DBN1, HP, ACTBL2, XPO7, TPD52L2, SUCLG1, ATP6AP2, PPP3CB, PIN1, HNRNPC, AP1B1, MMP2, RABEP1, A1BG, NDUFS4, PHYHD1, TBCD, CYC1, TLN2, S100B, ATP6V1F, PAFAH1B2, H2AC7, CAPZA2, PFKP, DCTN4, GNAI2, HAGH, DNAAF8, FLOT1, AK4, CST3, EPM2AIP1, IRGQ, SLC44A2, GSTT1, GLO1, PCCA, CLNS1A, SYT2, IPO4, SLC44A1, MYDGF, ETF1, ALDH5A1, VAT1L, AZGP1, GALK1, TLN1, NES, GCLM, APOE, TWF2, LMAN2, PDCD10, TBC1D15, COL14A1, CSRP1, PRPF8, DNPEP, POLR2B, ACSL3, PYCR1, UGGT1, MXRA7, CTSB, GDI1, EIF2AK2, CAPRIN1, DPT, PTPRM, CEP41, COL18A1, STXBP3, ATP6V0D1, NDUFV1, GIT2, SIGMAR1, GBE1, ARAP1, SNTB1, ATAT1, VPS41, BLOC1S6, ALDH6A1, PSMC1, CSTF2, HNRNPU, AP3B2, APOB, RANGAP1, CPT2, CLTA, ITFG1, RPS3, AP2B1, DYNC1LI2, ACOX1, GOT1, PSMC6, ANXA7, RTCA, SRP9, GIPC1, GRHPR, MDH2, PPP2CA, DDX17, THY1, SNAP91, CBR1, ATP5F1C, ALDOA, KRT8, KIF5C, RAB10, MARCKS, MYOF, SNAP25, FAM234A, NUDT16L1, IPPK, RBMX, NUTF2, AMBP, CKMT1A, ATP1A1, SERPINF1, UBQLN2, NDUFAF3, CUL1, KIF1A, GPD2, NCKIPSD, C5, COL22A1, PSMA6, INPP4A, PRL, VPS4A, SEPTIN6, PITHD1, TMX4, GDAP1, SEPTIN5, RRBP1, OGDHL, ORM1, CRNKL1, SPON1, DYSF, C7, ITGB2, BCAS2, CHGB, SPATA20, HLA-DRB1, SNRPG, LAMC1, IPO7, AP2S1, QSOX1, DLST, RAB3C, TSLIG3B, HNRNPF, GNG12, ELMO1, DCXR, RALY, VAPB, ACOT8, ITGAV, SPTA1, WIPI2, GNPDA2, DPP7, COL12A1, MYL9, NDRG4, PSMC2, ECHS1, ATP5PF, RGS6, GPR15, THNSL1, PPA1, NIPSNAP3A, PPT1, AP3M1, DCTN2, GMPR, CISD1, NDRG1, ACTB, SFPQ, IDH3G, SCCPDH, NDUFA9, NPLOC4, SRRT, HSPA1B, NUCB2, ARF1, CCT2, TRIM16, APOH, SIL1, FSD1L, EEF1D, CKAP4, QNG1, FARSA, NIT1, ACTN2, OXR1, CYFIP1, CFL2, TRIM36, TSPAN14, REEP6, ATP6V1A, VAMP3, CTSG, EEF1G, CRK, PLAA, MOGS, SAE1, KIF5B, VGF, SNRPD1, BCAM, MSI1, DNAJB4, DES, XRCC6, SPART, DHX9, DOCK1, CANX, KIFBP, TIPRL, ACTR1A, ALDH3A2, HYOU1, RAB7A, GPM6B, ECHDC3, RAB34, DNM1, MEST, NAMPT, HDGF, OGT, PPP1R7, NUBPL, ADSL, GMPPB, AP2A2, KYAT3, CSNK2A1, ACAT2, LHB, PYGM, PGK1, GLUD1, ALDH9A1, KRT7, TXNDC5, RMDN1, NUBP2, BPIFA1, WDR48, C1R, ASMTL, LAMA5, TGFBI, S100A6, FGB, VWA5A, HADH, BDH2, LRRFIP2, PTPRK, PSME1, RPL22, NENF, COX5A, PAXX, ARFGEF3, SDHA, PTPN11, HSPA6, ODF2L, FUS, RPL6, NAP1L1, GAA, SYT7, EHHADH, IARS1, MDH1, ANKRD13D, RPS6KA2, HSPB1, PHKB, PRKCA, PF4, PREPL, PNPO, MAPRE2, CFB, ATP5PO, ATP1B2, GNB4, RAB15, RPL18, PEF1, UQCRC2, RAB3B, HDHD2, STIP1, DCTN5, UGP2, KMT2A, SND1, ME2, PFN1, DCLK1, WDR47, SDCBP, RPS21, GFM1, OTUB1, NUCKS1, PRDX5, CTNNB1, PSMA5, SCG3, TMT1A, DNM2, ABCF1, PHF12, PGM2L1, ADGRL2, AGRN, GNAZ, TFG, DNAJB11, PEA15, TTC1, CTNNA1, SHMT2, NEGR1, IARS2, LYPLA2, HMOX2, HSDL1, AHCYL1, HSD17B12, EFHD2, IQSEC1, PRDX3, CD44, CORO7-PAM16, SYNE1, RAB6B, PAFAH1B1, HLA-A, STRAP, GPSM1, SPTAN1, TUBB3, DDX5, ARCN1, IMPACT, EIF4G2, FIS1, ARPC5L, CTSC, TUBB2A, CTPS2, TPM4, ASRGL1, LYST, NEFH, SLC22A11, XPNPEP1, SH3BGRL3, GNA13, ITGAM, ST13, CC2D1A, BCAP31, DNAJC13, DIAPH2, CDH13, H2AZ1, HINT1, HNRNPA2B1, EIF1B, HTRA2, MYH10, CETN2, SAMHD1, CLCC1, TMED2, ARL6IP1, RPL15, IDI1, KPNA6, MATN2, PECAM1, SNX1, CUL4B, REEP5, FTH1, PNP, B4GAT1, TRAPPC4, MYLK, UBR4, LCP1, DTX3L, H3-3A, COASY, CRYAB, ACTN1, SLC25A5, PRMT5, NPM1, ALDH1A1, TBCA, CLCN1, SYNPR, MSN, TBCB, SLC4A1, CAMK1D, EIF3B, UBA1, ATAD3A, CBR4, OS9, RAP1A, YARS1, CRIP2, ACADM, RANBP1, TNC, C4BPA, RNF103-CHMP3, NQO2, UCHL3, HEXA, SOD2, ABHD11, GNG3, TMEM63C, PTMS, SYNGR1, RPLP0, SPR, PPIB, GMFB, ABCF2, ERLIN2, PGLS, GNAS, SARM1, SLC25A3, ATP5F1A, SF3B3, PRKRA, EXOC2, SLC27A6, GSS, PRPS1, PSMD2, EHD2, GNL1, MET, CDC42BPA, SAR1A, RELA, BCS1L, KRT5, ENDOD1, IPO9, OSTF1, KRT14, ANXA1, GGT5, COPB2, PFKM, PGRMC2, SLC25A6, VCP, PRMT1, ANXA2, STOM, RPLP2, COL6A2, VARS1, DYNLRB1, PIP4K2B, APPL1, CRYZL1, FAF1, NRBP1, RPL13, RAB27A, OR9I1, CD81, ERP44, MPP2, MAN2C1, KCTD12, PTPMT1, EEF1A1, SDR39U1, UBA6, ABCF3, STK39, HRG, UBXN4, PSMD3, ARF4, MIF, TUBB4A, PRPF19, YWHAB, ATP6V1G2, ROGDI, TNXB, VCL, MPO, NDUFA12, SLC16A1, ITGB1, MFAP4, HSPA2, PML, GSR, FN3K, TUBB6, EMC1, UBASH3B, SUMF2, DBI, PDLIM7, TRIM2, SCO1, NIBAN2, MGST3, PHB2, SNRPB, OXCT1, PARVA, RABGGTA, TGM2, PGM1, NAPA, ALB, PTPA, DDAH2, FXR1, S100A1, NUCLEOLIN, YWHAQ, APMAP, EIF1, SLC36A4, ALDH3B1, EIF2S3, PON2, SYN2, RTN4, EIF3A, CHCHD6, CAPNS1, ALAD, RCN1, COX5B, NCKAP1, ACTG1, PSPC1, STXBP5, CAPN2, SLC22A13, RO60, RAB21, SNX6, KIF13B, SYNM, SDHB, NSFL1C, ELANE, MTPN, AKR1A1, PTGES3, OGA, APEX1, PTPRU, PREX1, CAMK2D, KRT1, PCMT1, IQGAP1, CS, DYNLL2, SWAP70, DYNC1LI1, YWHAG, DNAJC3, IGSF1, SENP8, CLIC5, VPS35L, CRYM, ILF2, PSMA3, TUBA3C, TSC2, HTRA1, TP53I3, TNPO1, GAL, CAPN1, PSMD8, SNRPB2, HEXB, ATP6V1C1, CYCS, SH3GLB1, ITGB3, TSPAN7, ANK2, ATP5F1B, PTGR1, MCCC2, PPIL3, APOO, MAP1B, TUBA4A, PDCD6, HSDL2, LRPPRC, CD47, HERC4, AFM, HSP90B1, HSP90AB1, TPM3, NDUFS1, PSMC3, TIMM9, GAPDHS, DHRS1, STK11IP, H2BC1, IMPA1, YWHAZ, ANKLE2, HNMT, PRKACB, NAGK, BDH1, COL1A2, MPP3, MX1, TPM1, TPP1, CASK, NAP1L4, MYEF2, EEF1B2, NACA, ALDOC, LRRC8A, DNAJA1, NONO, PSMD13, EIF4B, NECAP2, LY6H, LARS1, H2BC3, EDIL3, CFL1, UQCRC1, SEPTIN11, F9, MAPK14, G6PD, MT-CO1, FASN, EXOC4, SERPINA3, EPB41L1, COXFA4, WDR7, GFPT1, EEF2, GSTM1, AGL, MRPS27, CCT4, PFAS, TARS1, KLC1, COMTD1, H4C13, ELOC, OGDH, LAP3, PPM1F, APCS, NAPG, GYG1, DOCK7, CYBB, ADH5, MTAP, ITGA1, MPI, TSNAX, NPTN, PDCD5, SH3GLB2, RPL4, PANK4, DNM3, VWA1, SEC13, ATP1B3, DAG1, NEFM, IGSF8, PFDN1, H2AC21, CALM3, PHYHIPL, F13A1, SERPINH1, PPP2R5C, CPNE1, PRSS8, TBK1, TMOD3, OAT, BCAS3, RHOT1, SORT1, PYGB, CHMP4B, P4HB, RRM2B, GNPDA1, LAMB2, PSMD1, BAG5, RPL9, NME1-NME2, CAVIN2, CP, ATP9A, AARS1, RPS17, EIF3F, RALA, ABCA8, RUFY3, BAG2, HSPA5, FBP1, TUBB2B, POTEE, IDH1, DNAJC6, CDS2, ATP2B1, VBP1, ACTR2, ARPC5, HNRNPA0, HNRNPM, UBA2, GIT1, C1QA, PPOX, SERPINB1, BKGD, TKFC, STAT3, TIMM50, AASS, RAB23, EEF1A2, PPP2R2D, STC1, COX7A2, HSPD1, LMNB2, COPA, KRT38, AVP, KTN1, DNM1L, RPN1, SELENBP1, SUCLA2, LTF, PGM3, ARFGAP1, PSMD7, SLC27A1, ARHGEF7, NDUFAF2, KPNA4, KRT84, RAB12, RAB14, GFAP, DENR, OLFML1, APOA4, PDK3, RIGI, GH1, HSPA9, LDHB, CAMK2A, BIN1, TMEM163, TXNL1, SCRN1, TARDBP, MGST2, HDHD3, SNRPD3, SERPINB6, ARPC2, GORASP2, CTH, PRKAR2A, PRPH, CTTN, CLU, PRXL2A, HSPA8, BTN3A3, CAB39, SEC23A, CRYL1, AP2M1, LSS, RBX1, EXOC1, TPPP, ACTN4, PRDX2, USP13, CNTN1, WFDC2, PRSS1, MTOR, FKBP10, NYNRIN, SERPINA1, SASH3, RPN2, NIT2, UBE2K, VCAN, ADK, COMMD4, GANAB, PI4K2A, LRMDA, TMX1, RNPEP, ECHDC1, HECTD3, PHGDH, SYTL4, GLOD4, INPP1, SH3BGRL, ENOPH1, NRCAM, CAV1, GPD1L, MMRN2, PDIA4, VAT1, COPE, MANF, GMPS, STN1, CAND1, NECAB1, CCT7, ACOT7, EIF2B2, CALY, VDAC1, BPHL, MATR3, RUVBL1, VPS33A, GGPS1, GNA11, LIN7B, SNX17, ALDH2, UBA5, ILF3, FSD1, BBS7, LETM1, PDLIM5, TTC7B, TPD52, PALLD, CLIP2, EIF3H, ACO2, EIF2S1, ATP6V1H, HMGCL, TUBG2, TRIM25, KCTD21, HNRNPUL1, ATP5PB, RBP4, DGKQ, CGA, FHL1, BANF1, PNMA1, NDRG2, SV2A, PXN, EIF2A, ACO1, GCN1, LRSAM1, PCK2, FUBP1, PALM, LRPAP1, THOP1, PABPC1, NAXD, LAMP2, TAGLN2, ABAT, HPX, MRPS22, ME1, GM2A, PTPRN, WDR13, RABL3, DLAT, HNRNPK, VSNL1, ALDH1A2, FSCN1, PDHA1, PCYOX1L, UQCRH, UBA3, RPSA, ANXA4, DAAM1, VPS13C, HINT2, AUH, DDAH1, S100A11, HSD17B8, DMD, IFI16, HACL2, DPYSL5, GLUL, PCCB, PDGFRB, SKIC8, LHPP, ARL8A, AGPAT5, ATP1A2, OR2A2, SSR4, EFCAB13, CDC42BPB, QDPR, GID8, KPNB1, PRPSAP2, CBX1, DDB1, ATP5MG, MAP1LC3B2, RBP1, NBEA, ITGA2B, FTL, PSMB3, ECI2, PPP1CC, EIF6, KARS1, ACSF3, DDOST, PYGL, ALDH7A1, RPS4X, RAB3A, DDX42, NANS, ATG7, MTDH, NAALAD2, NT5E, AK3, L2HGDH, DCTN6, BASP1, MACROH2A1, AIP, COX6B1, LYPLA1, F3, OPTN, HBG1, LAMB1, MYH6, CRMP1, EFEMP1, GNS, DNAJA4, BSCL2, ELK4, CDC37, SLC2A13, CCAR2, ACSS3, SLK, BRD8, SEPTIN9, HSPA1L, POR, PSMD12, IMMT, RABGAP1, CC2D1B, CA2, SAMM50, CUL3, TMOD2, SIAE, RER1, SFXN1, GC, GPX4, PFDN6, VPS11, PTPRS, CCT3, COL4A2, MYO1C, AP2A1, CD9, CADPS, TMED10, SFXN3, PRKCZ, LAMP1, CDH6, SURF1, SPARCL1, VPS35, CPSF3, LSM8, MAP6, H3C13, PROS1, SYNJ1, HEBP2, RAB2B, EIF3C, H3C3, AHSA1, SLC6A17, BGN, TF, HACD3, GCDH, COPS3, CIRBP, AGFG1, EXOC7, PFN2, NUP93, YWHAH, SIRT3, SEC22B, MMP9, SRI, MAPRE1, MT-ATP6, ARHGAP35, UQCRB, PRKCB, VPS26A, NT5C, CNTNAP1, AKR1C1, SEC24C, GFUS, CYB5A, RRAS, DDRGK1, ATP5F1D, SYPL1, TMSB4X, NADK2, PDIA3, PDIA6, RPL10A, ABR, HLA-B, FDPS, RBBP7, SRSF3, TMEM256, MAPT, NXN, GET3, UCHL1, MTIF2, HNRNPDL, KIFAP3, IMPDH2, PDE2A, MROH1, PGM2, LMAN1, PLXNB2, ACADSB, PLS3, CAP1, TUBB, CALR, PACSIN2, FARSB, ATG3, PKM, COL6A3, ARL6IP5, FLNB, PSMD6, PDE12, RAB3D, NEK9, USP7, LTA4H, FGG, SEL1L, PARK7, GPX1, DNAJB9, PSMD4, PCYT2, NAA15, SYNCRIP, ATP8A1, POLR2C, G6PC3, CCDC6, HADHA, EPB41L2, TYMP, RIC8A, CPPED1, NDUFS6, KIF3A, SNX27, UMPS, RSU1, SCP2, APRT, PARP1, LGALS3, PRDX6, ITGB8, ESYT1, APEH, KCND3, FAH, FERMT2, RAD23B, NDUFS2, CERT1, KRT19, PCSK1N, MAOB, DYNLT3, ANXA6, AK1, GLG1, MAP7D2, NDUFS5, LRRC40, AP1G1, UQCRFS1, SGTA, MAPK1, DPYSL3, PITPNA, TIMP2, SARS2, WARS1, VIM, LANCL1, ERI3, TFCP2, ACTA2, DMBT1, PIGS, DHRS4, PLEC, ARRB1, FBLN1, ENO1, ACTC1, EHD1, ZC3HAV1, COPS2, CCNB3, MCAM, UBE4A, COMT, SYNGR3, CTSD, TOM1, SET, ATP5PD, WDR77, FLNA, NDUFA5, SNRNP200, TTR, RARS1, NIPSNAP3B, MAP4, TSN, TXN, CADM1, PGAM2, EHD4, SPHK2, CHCHD3, PSMB7, STX7, PIK3R2, SRPRB, IVD, PLG, NDUFS3, OLA1, CALB2, PLD3, FAM91A1, SPATS2L, EMILIN1, PRPF6, CAP2, MT-ND2, LXN, ACAD9, IDH2, AKAP12, HNRNPA1, HNRNPH1, MAPK3, MBOAT7, FARP1, TMPO, XPOT, SRSF2, REXO2, AKR7A2, CCDC22, BLVRB, SPTB, ERO1A, RBM8A, RPL10, NDUFS8, GSDME, DTD1, ETFB, GNG2, PSMA4, ALOX5, NDUFV2, CHMP2A, CPE, COL1A1, EIPR1, WASF3, TUBA1C, MACF1, CREB3L4, AMPD2, SYNC, TIMM10, PTPRF, TINAGL1, ARHGDIA, PURB, CNN3, KNG1, COPS7A, NPEPPS, RTRAF, PGRMC1, SNRPC, SCARB2, RAB1A, LZTFL1, HDDC2, CLTC, AIDA, NUDT5, MGST1, PRKAR1A, GSK3B, RUVBL2, DHRS7, PLIN3, EML2, SLC25A22, HSPA4L, CLTB, ATP6V1E1, FNTA, ACHE, ZZEF1, PRNP, NARS1, TPM2, CNDP2, TUFM, KIF5A, PDCD4, TOM1L2, MAP4K4, COPS4, GLRX3, IFIT5, GSTM2, DCUN1D1, GOLPH3L, PTBP1, SYP, PSMD9, TXNRD1, ARL10, SPCS2, PALM2AKAP2, FKBP9, GMDS, ERAP1, NIPSNAP2, TMEM43, EIF3G, ABHD14A-ACY1, PAK1, SDF4, TJP1, SCG2, EIF4E, HSD17B4, MYH11, ARHGEF37, ACTR3, H1-2, MPRIP, KPNA3, DYNC1I2, STMN1, STAT5B, ELAVL1, PRDX4, CFH, COLGALT1, PPP2R2A, SURF4, PPA2, DBT, ARPIN-AP3S2, PPP1CB, HSPA4, SUCLG2, GAP43, PSMA7, EPDR1, CCT6A, EZR, VPS18, AP1M1, OPA1, FAHD1, LYPLAL1, ADD2, NUDC, DSTN, ATP2B4, SEC23IP, ME3, SCGN, TIGAR, IFI30, DMXL2, MYCBP, PBXIP1, ILK, TCEAL5, KIF1C, PSMC4, GNAQ, HPRT1, VDAC3, TAGLN3, TRAP1, KRAS, WDR1, HMGB1, DECR1, H6PD, ATP6AP1, RBM3, RNASEL, ATIC, MAPRE3, SNRPA, ADH1B, IPO8, PADI2, FABP5, CNOT1, PYCR3, TWF1, ALDH18A1, ARHGAP36, AFG3L2, NAPRT, SAA1, VPS4B, APOA1, DYNC1H1, SPTBN1, ITGA6, C5orf24, COPS8, NUDT21, ACTR1B, ATOX1, QPCT, OXT, SPOCK2, PKP4, SH3GL2, GRIPAP1, ALDH16A1, NUP62, PCBD1, GDAP1L1, PDS5B, CYB5R1, PGAM1, ABHD10, FKBP1A, CAMK2B, GSPT1, PPP1R21, CPNE3, IBA57, SEPTIN3, TPPP3, VAC14, CDC42EP4, CRABP1, GNB1, UBA52, ALPL, SCFD1, CPT1A, XPO1, NOL3, RCN2, CDH2, AK2, RAB11B, LCMT1, ESD, FECH, IFT140, CLIC1, GGCT, GSTM3, ADD1, HSPG2, DLG2, MCCC1, DDX39B, SELENOF, STAT2, NUCB1, VPS51, PAICS, LMNA, STAT1, GDI2, A2M, SLC25A12, COPB1, UBLCP1, PC, NID2, FKBP4, ARPC1A, MAGOHB, LGALS3BP, PPM1A, WASF1, PLPBP, UBE2N, PEPD, RPS28, PRKDC, CYB5R3, TCP1, SLIT2, IFI35, DNAJC10, EIF4A3, H2BC5, HADHB, SLC25A13, PFKL, AIFM1, AMPH, DDX19B, HEBP1, CKAP5, PCSK1, PPP5C, PAFAH1B3, KIF21A, GMPPA, CTBP1, PALS1, IGLL5, VSTM2L, EXOG, TMEM101, ASAH1, BCKDHA, PSMD11, SMARCA5, DARS2, GSTZ1, EPRS1, GOT2, HDAC2, RAP1GAP, HTATSF1, POMC, EIF3L, DDX3X, PLCL1, RPH3A, PPP2R1A, IDH3A, PRKAR2B, DEF8, PDIA5, ORM2, FN1, RPS12, ARHGAP1, HACE1, C3, CHL1, NEFL, ABHD14B, STOML2, TPI1, ATP8A2, GNB5, SF3A1, DPP3, VAMP2, GNB2, CALB1, FLOT2, CAD, PSAP, ETFDH, FH, TNPO3, ARFIP2, PRKAB1, AK5, GCLC, CHID1, IDH3B, CMPK1, SULT1A1, TERF2IP, CD59, GPS1, SDSL, AKR1B1, PA2G4, MFN2, SCOC, PPME1, PODXL, EIF4H, DPYSL2, IGF2R, LNPK, DCD, SCG5, MYL6, GNAO1, MAOA, NCAM1, BSG, RPA2, ZFYVE1, PSME2, CACYBP, ELOB, SNRPF, SYN1, TOMM70, CEND1, ACP1, TMEM184B, AGO2, RBM14, PLEKHO2, ACADVL, MAP2K2, LAMA2, VPS29, SNTB2, CFI, TSHB, TALDO1, MTHFD1, SLC1A3, PDCD6IP, ITGA7, RHOB, SYT5, ITIH4, SERPINB9, POSTN, HEMK2, SLC2A1, NPEPL1, MRC2, ZW10, PDHX, PRKCSH, SPRYD7, SLC25A4, HIBCH, LBP, CNTFR, PACSIN1, VDAC2, ERLIN1, PSMB2, BCR, BRAF, CLIC4, EPS15L1, S100A13, LMNB1, NUMA1, ANK3, DHX15, FMR1, CHGA, DEFA1, TOMM40, NNT, SPTBN2, NAE1, ACOT13, IAH1, AHSG, ERP29, SERINC1, GART, ABCD3, FKBP5, SOD3, NCSTN, CLCN3, BPGM, GSN, MYO5A, ACAT1, NSDHL, CNRIP1, HSPA13, LRP1, LUM, GSTO1, NFASC, DBNL, PCYOX1, RING1, IFIT1, TTLL12, SNCG, KRT2, EIF3I, PSMD14, GLS, DDX6, TUBA8, SOD1, CDC50A, COL4A1, COMMD9, ANXA11, LOC102723407, PGM5, FBLN5, SCYL1, BCKDHB, BLMH, RPS20, NCDN, CNP, ESYT2, EIF4A2, DARS1, SRSF7, METTL26, ASPN, RBBP4, AOC3, CARS1, PLXNC1, ATP6V0A1
